Paper: PMC11621106
Source: Rummagene, which extracts columns of genes from supplementary tables. Genes are given as human symbols even where the study used another organism, and not in the table's order.

Column: DataSheet1.docx-3-Table_S4_Several_immune-related_DEGs_regulated_after_infection
Genes (21): AKT1, BTK, CD22, CD247, CD28, CD3E, CD79A, CD79B, CD81, CD8A, GRAP2, ITK, LCK, MAPK13, PIK3CB, PRF1, RAC2, RASGRP3, SYK, TRB, ZAP70
